Gene lists read by software from the paper's tables and supplementary files (Rummagene). Names were converted to human gene symbols, whatever the organism studied; row order is not kept.

Genes (7): CD19 KIT PTPRC CD27 NCAM1 CD38 SDC1
Column: peerj-12-18391-s001.docx-0-Monoclonal_Antibodies

Paper: PMC11542560
